Paper: PMC6834391 (part 2 of 2)
Source: Rummagene, which extracts columns of genes from supplementary tables. Genes are given as human symbols even where the study used another organism, and not in the table's order.

Column: aay4624_Dataset_S3.xlsx-Supplementary_data_set_S3-Gene_Symbol
Caption: Dataset S3
Genes (1407): TLN1 RPL35A AIP RPS20 TMEM160 PSMC5 MAPRE1 TFRC ESYT1 PGK1 TMCO1 HNRNPUL1 ATP2A2 CNNM3 RPL29 C1QBP EGFR AGPS RPS5 GEMIN2 SPECC1L ZNF638 FAU PSMD6 RPS13 CCT8 PRPF6 RRP1B SLC39A14 SUGT1 PA2G4 LBR CAPRIN1 AP2B1 MSH2 SETDB2 TPR CS NEXN PTPN1 HSPH1 CELF2 SOAT1 STIP1 GNL2 TUBB NFKB1 CCT3 DNAJC11 SMARCC2 HYOU1 GTF3C4 POLR2A GIGYF2 FAF1 TES EIF3K FEN1 TFB1M SSX2IP KIF4B NUP160 STUB1 MCM3 RPL36AL SCRIB AP3D1 PABPC1 RABGAP1 PDLIM7 BMS1 YWHAB SMARCA1 RANBP1 TMED10 SRP14 GATAD2B CLU DDX39A RAB14 SPCS3 EIF3D ABCD1 MRPL30 ATP5F1C COG2 GOLGB1 SAMHD1 RPS17 SEC24B RAD50 TACC3 XRCC6 MEPCE GRWD1 BCAP31 SQSTM1 RRM1 H2AZ2 RPL18 EIF3G HSPA8 PSMC6 POLD3 CSNK2B CHERP DDX19B ADD1 ALDH18A1 HSP90B1 RPL30 RTRAF MRPS7 RALA POLD1 ACADM PLOD1 MTHFD1L OXSR1 VDAC3 DNM3 RBM8A LAMC1 KANK4 RPL35 MTHFD1 TRIP6 RPL27A ANXA6 FLNB CSDE1 IMPDH1 SEC16A DDX47 TCOF1 UACA PEG10 PPP6R3 UMPS EBNA1BP2 BOLA2 NT5DC2 SNRPD2 RAB1A HSPA1A YES1 ZMYM4 HNRNPL PTRH1 DBT AFG3L2 BOD1L1 GCDH PFDN5 UTP18 MRPL19 CANX PKM ERBIN UBE2M EMD NRAS ICMT HSPA9 ATP6V1B1 ZNF106 PLCG1 OBI1 CDK2 SMCHD1 LARS1 KIF20A PTPN11 PACSIN2 SPTBN2 COL3A1 PARVB UPF1 RHOA RARS1 RPL37A KLC1 EPRS1 SLC2A1 SERBP1 SLC7A5 SSR4 LRPPRC SCAF1 MARK2 RPS23 UBC TUBG2 RPL27 TARDBP MYO5A ACBD3 RBM25 ELAVL1 LARP4B RPL8 STT3A ATP6V1D FHL2 SRPRB RPL23 POGZ USP14 CFL1 HSDL1 ABCD3 ELP4 SCAMP3 MRPL16 OSBP RANBP2 SPTLC2 TOP2B IMPDH2 RPL23A PSMD1 RBFOX2 RUFY1 FAM120A SNRNP70 NUDC MYL6 RPL39 MRPL14 TAMM41 UBAP2L CAPN2 CPS1 NXF1 GAPVD1 PHF3 ANKRD17 HSDL2 LARP7 ATP5MG KRT14 ATP2B1 DNAJA1 CSNK1E PRKDC SEC63 DYNC1H1 H1-2 IGF2BP1 GTF2I NOLC1 SLC25A11 COPB2 KIF14 NAT10 SON OSBPL9 ATP5F1B HDLBP PDLIM5 RPS4X FLOT1 DDX17 SNX3 RAB6A DSP KTN1 CNP MRPL15 CDC5L DHX9 ACSL3 P4HA1 NBR1 AHCYL1 FDPS HNRNPH2 MYO1B TPM4 PCBP1 SPART CALD1 SRI CCDC47 EIF2A DDX50 ETF1 FUBP3 STAT5A SCO1 NOP2 RAP2B SRP9 LDHA UBAP2 RPS14 PBK HNRNPA1 DDX5 MAVS CALM1 ACTN1 MTPN GBE1 VKORC1 EZR VCP LIMCH1 SF3B2 HNRNPH1 LPCAT1 DIAPH3 CDC42 RBM22 WARS1 AFAP1 MCCC2 HM13 AP2S1 RAB2A NKRF SEC61B COPS5 HNRNPA2B1 ILK OPTN PICALM RPLP2 SRSF3 DDX27 RBM4 CKAP4 CAMK2D MAGT1 PDHX TSLIG3A CBS HNRNPAB ACTN4 DIAPH1 TECR WDR3 RPS6KA3 POLR2E PIGK IARS2 CLPX ANXA5 FHL3 CSRP2 MAGED2 RPS6KA1 RHOG RAB5C GNAI2 HCFC1 FERMT2 RRP8 TIMM50 RPL34 SMC2 ZC3H11A CIAPIN1 TARS2 NAA15 VCL TIMM23B DDOST PDHB FUBP1 FDFT1 GFPT1 ATXN2 RECQL GLS PSMC2 TTLL12 GTPBP4 CACYBP RPS16 FKBP8 AP1M1 RBMX2 SNU13 PSMD11 TOP2A CTNND1 CLTC GOLGA4 SHKBP1 RAB11B RPL28 SERPINH1 PAK3 SLC25A13 TIAL1 AHNAK TMPO ENAH TMOD3 EHMT1 LSM12 PPP2R1A POM121 CALCOCO2 RPL4 HSPB1 PTGES3 HUWE1 GATAD2A PC YTHDF2 CPSF6 FASTKD4 ACP1 YWHAZ HSPD1 IARS1 HEXIM1 HNRNPR VDAC1 LMNA MRPL45 TRMT10C KRT10 TBL2 MCMBP SVIL ETFA FUS GNAS RAB13 PPP1R12A TARS1 EXOSC10 HPRT1 UQCRC2 IKBKG CAP1 KPNA2 API5 PHLDB2 ARPC5L CKAP5 CAND1 POLRMT TPM2 ZNF598 NNT RPL10A PXMP4 PPP2R2A PSMA4 GCN1 MCCC1 EIF4G1 RHBDD2 LIMD1 XRN2 TCP1 ATP5PO PFDN2 HADHB HTATSF1 CNOT1 IMMT MRPL10 MTCL1 RPS6 FKBP4 RBM28 RSL1D1 PPP1CA OTUB1 BPTF ARHGEF2 MRPL24 H1-5 OGFR AMER1 PRPF19 RPL19 RPS27L MRPS22 TRIM27 RAB8A TSPO LYN PAIP1 PGRMC1 HNRNPA0 PCMT1 CBX3 RPS8 YTHDC2 SMC4 RBM39 EED CKB EXOSC3 AKAP1 DIS3 ZNF282 HNRNPD MTMR3 ASS1 RRP12 TRIP13 CCNT1 KHSRP EIF4E2 SMC1A LONP1 PSMC3 RPS3 WNK1 CNN3 RPL36 TP53BP1 CAST NUP85 ANKHD1 LUC7L TNS3 KIFC1 PRKCA PPME1 MISP MAP4 REEP5 PDCD6IP PCM1 DDX6 DDX39B DHCR24 VPS4B G3BP2 DBN1 RPL38 CCT2 RANGAP1 FADS1 IGF2BP3 PINX1 CSNK1A1 IQGAP1 SAFB EIF5A MRPS12 ERLIN1 CNOT3 PRPF40A LPP ERH ARCN1 H4C1 BST2 SURF6 XPO1 EIF2S3 POLR1C RPS2 EIF5B RAI14 RALY SYNCRIP PUF60 ARF6 KIF5B PALM2AKAP2 NOP56 PEF1 RFC3 DHX29 STK26 NPM1 VAPB G3BP1 FASTKD5 ATXN2L CCT5 PSME2 ATP5F1A SMARCA5 DDX24 DYNC1I2 RPL12 IPO5 CASK CDK1 NOL9 RO60 MYH9 KRT7 TUBA4A ABCF3 RUVBL1 CRNKL1 NUP93 PRRC2C AKAP17A HCCS NSUN2 PELO TOMM40 AXIN1 MTA1 TFG LUZP1 RFC4 SLC29A1 NCAPG ATL2 MATR3 MAGEA1 MFF MCM7 AP1G1 RPL32 SLC25A3 WDR62 SF3A1 UBA6 CYBA KIF11 LANCL1 EIF4G2 CYB5R1 RCC1 PALLD HSPA4 SNRNP200 PARP1 CCNB1 ACTR2 ESYT2 CDC73 SPCS2 TPX2 PTBP1 PLA2G4A CDKN2A HADHA DOCK7 ZC3HAV1 CNOT12 YTHDF1 CLTA CORO1C APC EIF3I MARK3 SEC23A RAB3GAP2 RAB10 VASP FLNA ARF3 ACACB ATXN10 EIF3L DNAJC7 AURKAIP1 MTCH2 CLNS1A LGALS1 CHD4 ALG1 ATL3 NOL10 NFKB2 POLD2 RAB32 SEC24D RPL24 FAR1 TRIM28 OSBPL11 CEP170 TSLIG3B MRPL22 RPL14 USP5 RAB34 ARPC5 BAG3 EIF3B CDH6 CTBP2 ATAD3B CEP55 FAF2 PDE3A RTN3 LARP1 HNRNPDL HLTF MYBBP1A KRT17 BCKDHB SLC16A3 NME2 MSN USP47 SLC38A1 DHX30 DSG2 SDF4 VARS1 SURF4 MT-CO2 NAMPT ELOVL5 GSN HSD17B12 KPNA6 PES1 PLAA COPA DARS1 PGAM5 SF3B1 CTPS1 PSMD14 DDX3X MRPL13 SLC25A10 KLC2 ACTR3 P4HB RRBP1 NOL6 NIPSNAP2 SLC25A5 PCNA YARS1 TMEM33 PRKACA ACTA2 RCN1 ABCF1 ZMYM3 ARPC3 SORBS2 NUP155 ATAD3A TMX1 RPL6 ALDOA DNAJB1 ZNF207 KRT18 ANLN CYB5B TUBB3 CAPZB HSD17B10 BUB3 RFC5 RPN1 SRRM1 ATP6V0D1 RAE1 ATP6V1E1 CARM1 CHCHD3 COBL TXN KIF2C NCAPD2 MCU PTGES2 RPSA CHORDC1 PSMD12 MKI67 AHCTF1 NOP58 KIF2A RAN PRPF31 COLGALT1 RPS3A TAF15 LARP4 ATG9A EEF1B2 RBM15 SEC11A BASP1 ELOVL1 RACGAP1 H1-4 HK2 PSMB5 ANXA1 SNRPF SDHA PPIA LLPH UXT SNTB2 RPL11 UFD1 EIF4A1 RPL26 VBP1 GNA11 HDAC2 G6PD SLC30A1 NCAPH CPSF1 AP3B1 CEP72 DPM1 MICU1 CLINT1 DNAJA2 NUP153 YWHAG MCM6 WAPL PTGS2 LMAN1 SLC25A19 AURKB EEF1G ASCC1 DDX20 RAB21 ABCF2 RBM14 GTF3C5 MAP2K1 NSF IDH3B MCM2 NFIA H3C1 FLII POLR2H PRMT3 CYP51A1 AHCY EIF3H CRKL TRIM25 CALR MIA3 RELA ARFGAP1 STAU2 COXFA4 DDX1 SMARCC1 LRRC59 SEC23IP FOXK1 YWHAE FSCN1 NPR3 KRT8 RAB35 HTATIP2 AKAP8L SMARCA4 ADH5 HMMR ILF2 GPRIN1 MAP1B SEC24C EIF4B CYC1 RPS24 RAB7A RPL37 ADNP SRRT GPX8 PLOD3 GLUD1 SNRPB POLR2C CCT7 MIA2 PFKM ABCE1 C19orf53 FXR2 MAP7D3 TXLNA HNRNPLL PSAT1 FTSJ3 MYL12B GLRX3 CAD PFKP RUVBL2 HACD3 YIPF5 DLG5 BCKDHA PDHA1 GOLGA3 MAP2K3 LDHB HERC6 RPL15 RHEB CSN1S1 RDH11 TPI1 RPS11 AIMP2 WDR1 EPPK1 SENP3 NCLN ARID2 SMN1 ABCB7 KPNB1 SRSF1 PPP2R5D LASP1 PSMD7 SCCPDH DCTN2 SAP18 PAWR EWSR1 PTDSS1 CCT4 ZNF326 PRDX6 NONO S100A11 ARF5 MTREX HECTD1 PMPCB SHC1 SLC3A2 PHB2 KRT80 PSMC1 ARPC1A PRKAR2A ARPC1B PCCB MLF2 OGT DHX36 NSA2 ADAR SAFB2 USP10 HSP90AA1 NSDHL EHD2 AARS1 SEC61A1 HDGFL2 PDIA6 AKAP9 GOLGA2 SCD MSH6 NUMA1 KIF26B TRA2B NQO1 IPO7 TIMM44 JUP CDYL ASPH ZFR NUP188 PPFIA1 RPL13A TMEM11 ACTR1A ARAF MAP7 PRP4K CSTB SUN1 CALU FMR1 AHSA1 RPL21 AKAP12 STRAP MYOF BAG4 ACACA SLC25A1 PPP6C TAGLN2 PDXDC1 USP7 ERLIN2 FIP1L1 HLA-A NOC3L STK10 ANXA2 CLASP1 ENO1 KRT5 VPS13B PUM1 ACIN1 SF3A3 DRG1 HNRNPC TNPO1 SLC16A1 MRPS16 CTNNB1 HSPE1 NUP62 PHGDH RPL31 SRPRA CENPF PRMT5 KRT9 LIMA1 HNRNPK PSMA7 ZYX MSMO1 KRT1 PRDX2 BAG2 BCL2L2 HGS TPM1 SFPQ CLTB SNRNP40 TUBB4B PABPC4 ELOB RPN2 RPS7 TBCB RAB11FIP1 POLR2F PRRC2B PDZD11 PRSS21 CDKAL1 NUCLEOLIN TSFM KHDRBS1 RACK1 CLIC1 YBX1 DCP1A U2AF2 LAP3 STAT1 GSPT1 EXOSC1 DIMT1 SRRM2 TSG101 ATG2B STEAP3 HNRNPA3 HARS2 C1orf35 STOM HSPB8 RNF5 HSD17B4 PAIP2 UQCRC1 IWS1 RPS21 MPRIP ILF3 TAX1BP1 DHFR PSMA3 TJP1 ROBO1 CAPZA1 SEC23B TUFM SLC35B2 ATP13A1 SLC1A5 ARPC4 EIF5 HRNR HDHD5 RIF1 PDCD6 GNAO1 SFN MRPS2 PYCR1 AKAP8 RPS15A UBA1 GET3 ARPC2 CDC37 DLAT ALDOC NUP98 ANXA7 LMO7 NOTCH2 TRAM1 NRDC RAB1B GPD2 METAP1 SRSF10 VDAC2 NACA GAPDH KRT2 COX4I1 SIPA1L1 SHMT2 PDCD5 EEF1D ETFB NCKAP1 PIP5K1A PFN1 CAV1 EFTUD2 HDAC1 NUP210 SRSF6 CSN2 TBC1D15 DARS2 COPS2 HSPA5 KIF23 FXR1 PFN2 FH SCAF11 MOV10 CYFIP1 XRCC5 ATP1A1 ANKLE2 PHB1 ACOT9 SEC13 RPS28 SF3A2 PLS3 MAT2A MTA2 RAP1B NUP214 RALB DDX18 TPM3 CKAP2 PRDX3 SMC3 H2AC7 EIF3A SFXN1 TNRC6B ARGLU1 PSMD3 NOP16 ANXA11 HSP90AB1 TUBGCP3 CAVIN1 RER1 GOT2 SAMM50 ASCC3 SCAMP1 DHX15 SRP68 SND1 HNRNPU GEMIN4 TMEM43 RPL9 LIN7A EIF2S1 RPL7A SUPT16H TRIP4 CAMK2G STT3B EIF4A3 TASOR RPL7 LSG1 AP2M1 UNC45A CAPZA2 HMOX2 YWHAQ SYNM CNN2 IGF2R TOR1AIP1 MYO1C CPNE3 EEF2 USO1 PPFIBP1 ACTB USP9X TRAP1 PLEKHA5 DAZAP1 GNB3 RPL13 UBE2S COPB1 LGALS3 SRSF7 THOC2 MARCKS RPLP0 ELOC HBS1L SYNPO EPB41L2 HSPA1L RFC2 COX7B EIF3J MGST3 PSMC4 KIDINS220 SPECC1 GDI2 TPP2 RPS27 MRPS11 ZC3H15 SREK1IP1 PDIA3 RPL36A VIM RPS9 SAR1A FASN TMEM214 MRPS27 AIMP1 NOL8 PDIA4 PSMD13 DLG1 NES DDX52 STAT3 LUC7L3 OXCT1 GART CIRBP PRKRA UBXN4 RBMX CPSF7 FARP2 EIF4E NUP205 SLC25A4 RPL3 S100A6 SMARCB1 PLEC POR DIDO1 PACSIN3 PXDN HNRNPF CTTN H2BC18 UBR5 TXLNG LMNB1 HNRNPH3 GNL3 HNRNPM ADRM1 DDX21 SPTLC1 MCM5 UBXN1 COPG1 PAICS ELP1 CUL4A EIF3F RPS18 U2SURP DSTN RBBP7 EIF2S2 PPP1R9B ITPRID2 AUP1 DHCR7 TM9SF2 CCDC6 NUFIP2 RPL10 RTCB RPL5 CERS2 TDRD3 EIF3E SPTAN1 MAP2K2 ROCK2 CSRP1 CSE1L TMED3 PRMT1 DDX46 SNX9 EDC4 PRDX4 ATP6V1A PRPF8 EMC1 USP4 PEX3 YBX3 RPL17 THRAP3 SEC31A WDR75 ASNS FBL EIF2AK2 PCCA DYNLL1 PANK4 FASTKD2 SPAG5 GEMIN5 EIF3CL PCBP2 PLK1 RNH1 MAP3K20 CCT6A NOSIP PRDX1 MCM4 SEH1L ALDH1B1 GRSF1 ALB SSRP1 FNDC3A SPTBN1 DDX54 SNRNP35 MYCBP2 RRAS2 MYH14 ECH1 WDR11 PRRC2A BCLAF1 CCAR2 RPL18A FARP1 DNAJC13 RRS1 NUP107 RTN4 FARSB ARF4 GTPBP10 SNRPD3 NMT1 GANAB PSMD2 MRPL4 VPS29 MPG TPT1 GEMIN8 ACO2 GMPS ACLY TBK1

Column: aay4624_Dataset_S4.xlsx-Supplementary_data_set_S4-Gene_Symbol
Caption: Dataset S4
Genes (1041): RPS2 LMNB1 HBD RFC4 U2SURP PSMC4 NBR1 CRKL TPM1 RPL35A RBM14 BAG2 KRT1 TIAL1 SND1 SLC39A14 LPCAT1 SEC61B ITGB1 SLC7A5 RPAP3 DYNC1H1 TNIK MEPCE PRDX5 GSTM3 MYL12B DBN1 EIF2AK2 PCM1 TUBB3 ANKRD17 SRPK1 EIF2A PARK7 CBX5 NUP214 IPO9 MYO1B NMD3 RAPGEF6 CSN1S1 ATXN10 LANCL1 VIM GOLGB1 HNRNPF CLUH SLC25A6 PTPN12 SNRPD3 ANLN COPG1 TWF1 FBL MYL6B TPM4 LASP1 NOLC1 ILF3 TACC1 SEC16A CISD2 YWHAZ PCCB TNRC6B CSN2 ARPC5L HNRNPM RAB6A CISD1 GDI2 ATXN2L CDKN2A AK2 AKAP13 AMMECR1 PBK CLTB TXLNG DDX5 SEC22B TRMT112 KRT18 ACTN1 GTPBP4 TPT1 PSMD5 TBC1D15 SRRM1 PRRC2C CAMSAP1 RPS27L HERC2 AGO2 EDC4 PFDN2 ARF3 USP10 PARP1 MCM4 EIF3E HTATSF1 ECPAS RPL29 RPL3 OSBPL9 PELO SLC16A3 AKAP12 COPB1 RPS13 ZC3H15 AIMP2 CANX ARPC1B PSMC3 FAM120A SPTBN1 MARK3 TARDBP TCP1 PLA2G4A TOMM40 HNRNPA1 NASP PM20D2 SLC2A1 MFF KIF2C CPS1 EXOSC3 VARS1 RPS5 EFTUD2 GTF2I CD2AP SNRNP70 SEC61A1 ARCN1 SAMM50 HSPA9 BET1 CNN3 LIMCH1 PDE3A EPPK1 RPS8 STIP1 PABPC1 H4C1 NR3C1 PRDX2 MAP1B RPL36A RNH1 ZNRD2 DYNLL2 XRCC6 PFDN5 OPTN KRT7 CCT6A YWHAQ TFCP2 FXR2 RAB1A HSP90B1 TRA2B GANAB PJA2 CAP1 VDAC1 YTHDF1 CCDC125 EIF4A1 MYO1E HDAC1 HSPA8 CORO1C LMO7 LSM12 CAPN2 SNX3 MTCH2 GATAD2B SMARCC2 ABCD3 FARSB RPS12 RAB13 TUBB6 TIMM50 EIF3L PRDX1 GOPC FKBP8 TPR PFDN6 RTN4 RPL22 RAB3GAP2 DNAJB1 TP53BP1 CCT3 SEC23B CTTN MYL9 RPL21 DNAJA2 DHX57 AKAP8 IQGAP1 HNRNPD PCMT1 STT3B GNAS USO1 MAP7 HSPBP1 AIP PPIA PPP2R1A RAB9A HNRNPR KIF2A TSLIG3A RAB14 MRPL16 PAIP1 DKC1 PA2G4 PRRC2A NQO1 RPL35 HCCS TUBB MYO6 SRSF3 LGALS3 HGS MGST3 H1-4 HPRT1 ETF1 SEC23IP LARS1 DNAJA1 KLC1 YBX3 UBC SAR1A FLNB AURKA KLC2 OGT ACLY COPA LDHA PHGDH NCAPH RPL7A RPL10 TK1 PRDX6 SERPINH1 PDLIM7 RPS24 KRT17 P4HB TWF2 EIF4A3 P4HA1 BUB3 C6orf163 PDCD6IP TNPO1 LARP4 HSP90AB1 BAG3 G6PD GPX8 EIF3F CCT2 KIF20A SLC25A5 UBE2L3 NAP1L1 TUFM LDHB CIAPIN1 CSE1L OPA1 PLS3 GMPS RUVBL1 MARCKS MCM7 TJP1 ALDOC LIMA1 RPL5 PABPC4 KRT5 RAB21 KHDRBS1 AZI2 NOB1 RPL38 MAPRE1 DNAJC7 PDIA6 USP34 PPP1R2 PSMA8 KEAP1 RAP1A NUDCD1 NOL8 DDX19B LGALS1 MAGT1 RBMX GFPT1 RPS14 ANXA11 DPYSL2 RPL18 SMC4 SPCS2 RPS9 SMARCA4 ATP1A1 RPL8 EEF2 KRT10 PHF6 PLAA CTNND1 G3BP1 GNL2 CTPS1 SRSF10 EIF5A FAU HSPA5 RPS11 ARFGAP1 DDX1 AUP1 RPL9 GSPT1 CSNK2B TMPO USP7 TRIM28 SF3B2 TFG XPO1 RARS1 EIF2S2 AKAP11 ABI1 PGAM5 POLR1E AHCTF1 RPA2 APC ACACB SRRM2 VDAC3 EZR LYAR SUMO1 SRM SFPQ AHCY FLNA PRPF40A MATR3 ZNF207 ACOT9 TBK1 PRR12 ASCC1 PPAT RPL6 PDIA3 ATP2A2 SF3A1 SCAF11 UQCRC2 GSN PSMD12 HNRNPK RPL23A ACTR1A NUP160 ACTA2 DDX28 PRPF6 SEC24D CTNNA2 PFKP RBM5 ALDH18A1 CNOT1 RPL30 RAI14 CAPZA1 CDK6 SACK1H GNB2 EIF3CL NKRF GSTP1 POLR2C GOLGA2 CLTA CCT8 PCNA PRKN RPS6 SRGAP2 CCPG1 STAT3 HDLBP MPG EIF4G2 NONO RTRAF CHD4 EMD NRDC PLEC ELP1 RPL32 EIF3B HNRNPC NHS SSR1 GLRX3 BCLAF1 HSPH1 NUDC FHL1 PGD RPL31 ATP5F1C ARPC2 EEF1B2 DNM1L UBLCP1 SAP18 G3BP2 RPSA RPL36 TAX1BP1 RPL10A SKP1 PLIN3 GTPBP1 IMPDH1 FBXO30 DNAJB6 HACD3 MTCL1 SRRT VPS37A RAB32 TCOF1 LMNA RPN2 RPL13A PPP2CA H2BC18 SF3B5 ENO1 SPAG5 KPNA6 RPS3 PPP6C KIF11 MYO5A TSN ANXA6 SEC31A RBM4 EIF3K POLR2B MAT2A CSRP1 OTUB1 MAP7D3 MISP DHX15 YIPF5 CHCHD3 ATL3 ADAR DDX21 CLIC1 RPL23 SPTLC1 LRRFIP1 ERBIN ELAVL1 UBAP2L RAE1 FCAMR PRDX4 SLC25A11 TMOD3 PRRC1 ELOC IARS1 PDCD6 PSMD11 MKI67 NIBAN2 TRIP6 YWHAB RPL12 ANXA1 SAFB2 NCAPD2 RPS23 IPO7 ATP5F1B MCM5 CFL1 RTN3 MAVS KTN1 FUS PSME2 TUBA4A DSP AHNAK RAC1 GAPDH UBAP2 SPART ACTN4 KHSRP FOXK1 RPL14 TFRC EXOSC5 EIF3D CPNE1 FKBP4 KRT9 TRIP4 DIDO1 PDHB PRKDC PRPF19 PPP1R12A PC CBS ATXN2 NME2 CDCA2 CBX3 ASS1 MCCC2 RAB8A ABCE1 FUBP1 ADRM1 PFN2 AKAP1 IPO5 ELP3 TTK NUP155 HNRNPA3 ANXA7 SUGP2 ATP6V1E1 DDX24 LUZP1 RANGAP1 AP2M1 PSMD2 LMAN1 HSP90AA1 PSME3 YBX1 STAT1 CTTNBP2NL SEC63 TRAP1 SMTN FLII PRPS2 PDLIM1 GART HSPD1 NFIA SVIL DBT GEMIN4 TPX2 PRC1 PSMA1 AHCYL2 GCN1 PSMC6 DDX17 TPM2 IGF2BP3 WDR1 VCP NUCLEOLIN YWHAE CARM1 EIF2S3 RRBP1 PUM1 ADSL ALDOA UCK2 ARPC4 RSL1D1 GABARAPL1 PGM3 RPL17 SMC1A RALY BST2 DDX18 LARP1 PPP6R3 MCM6 NAA15 ARMCX2 KIF14 ARMCX3 WAPL NFKB2 UQCRC1 AMPD2 MAP2K1 SLC1A5 UBR4 SEC23A RANBP2 RHEB SNRPB DSTN SNRNP200 PICALM AARS1 HNRNPA0 UBE2S DSG2 PCBP1 RPAP2 SPATS2L RPS15A RPS25 RBBP7 POLR2A DIAPH1 CALCOCO2 RUVBL2 SHTN1 PIGK PSMC5 ABCF1 DDX46 LMAN2 HAUS6 CAST RECQL MYO1C USP14 DIAPH3 KPNA2 AHSA1 PHC2 RPL19 ACACA PSMD13 ACTR2 MTA2 CAD CCT5 ANKZF1 CUL1 CAND1 HSPB8 LIMD1 CCZ1 PRPF8 MYH10 ATP5F1A TNKS ARPC1A RPLP0 RPS7 TSPO RPS3A CSNK1A1 H1-2 HBS1L PSMD14 IMMT LRPPRC PLK1 EIF5 HNRNPUL1 EIF2S1 HNRNPH3 RBM39 SQSTM1 CSTB EIF3H ARGLU1 EDC3 PCCA MCCC1 TUBA1B SEC24C CDC42 TRIP13 SH3GLB1 CACYBP PALLD HNRNPA2B1 CNOT12 PPP2R2A YARS1 USP24 RELA STK26 NAT10 ASNS FHL3 NARS1 ARHGEF2 PRKAR2A TMEM33 RRM1 AP3M2 NAMPT RMDN3 PARD3 SLC25A3 NIPSNAP2 EEF1G GBF1 GNL3L NUP93 TOMM70 POLR2F RBM25 MRPS11 MAP4 HSPB1 EGFR CCT7 PSME1 VPS28 EIF3G SERBP1 EPB41L2 SLC3A2 KPNB1 NUP205 MCMBP TLN1 ADSS2 TTC1 GCLM RPL7L1 SPTAN1 CYC1 FXR1 BUB1B TXN TRIOBP STT3A PTPN1 RAB2A RACGAP1 TPP2 MAGEB4 EIF4B VCL CAV1 NUFIP2 SYNCRIP BOLA2 USP15 PHLDB2 ARPC3 MTHFD1 FHL2 KIF1C ZC3HAV1 TXLNA UCHL5 ACTR3 RPL27 RPL13 ZNF598 TRAF6 VAPB DDX3X RAB7A VAPA S100A6 PALM2AKAP2 RAP2B EEF1D USP36 GPX4 ZC3H11A PLEKHA5 LARP4B CNN2 HK2 CCT4 RPL15 CSRP2 KRT8 HDAC2 DOCK7 POLA2 PCBP2 HYOU1 ATAD3A ANXA2 RPS21 RACK1 DDX20 RPL39 CALM1 LPP RAB11FIP1 FASN ILF2 SCD ACP1 NAA10 UBA1 H3C1 NFKB1 CAPRIN1 CAMK2G PGRMC1 HSPA1A ASCC3 PGK1 EIF5B RPL37A NUP153 CEP85 BZW1 CAPZB ZYX PTBP1 CYFIP1 PLOD3 RPS6KA3 HNRNPAB UBAP1 RPS28 NUP188 RPL11 ATOX1 KIF5B NEK7 NEK9 MOCOS RAB1B USP9X PPP2R5D CCDC6 RPL34 KRT14 RPL28 CDV3 ATP6V1A SCRIB PEG10 TAGLN2 KIF15 TRIM25 TSLIG3B CSDE1 CENPF SH3GL1 IMPDH2 PSMD3 ATAD3B STRAP NUMA1 RPS20 DHX9 CYP51A1 DAPK3 RPL18A GNL3 HCFC1 RCC2 PTPN2 H2AZ2 PRKACB SCAMP3 PSMA5 HNRNPL GAK MPRIP CDK4 CAMSAP2 KRT2 C1QBP RPL4 CALD1 UPF1 RAB11B TSG101 TAF15 HNRNPH1 RPLP2 TACC3 PDLIM5 SNRPA KIF23 NCKAP1 YWHAG CDK5RAP2 ACBD3 SRP14 STAM UNC45A CDC20 ARF4 RAB18 CEP170 RB1CC1 RHOG VASP EIF3J VPS35 CEP55 VBP1 MYL6 SRI NEXN NCOA4 ACTB RPL24 ATG9A HNRNPH2 H1-5 PTGES3 MYH9 PSMC1 SLC16A1 RANBP1 REL FUBP3 EPRS1 MKLN1 PFKM TARS1 VDAC2 CKB WDR12 FTSJ3 HMMR TPM3 SMC2 TTLL12 ARPC5 FAT1 YTHDF3 RPS27 SLC30A1 PSMC2 PFN1 EIF3A RPL37 RTCB PAICS SPTBN2 ABCF2 TUBB4B METAP1 SEC24B H2AJ RPS4X SON DLAT TECR ST13 RAB5C KIF4A TUBB2A RPL27A CLTC RPL26 GAPVD1 EIF3I DDX39B GPD2 LBR PPA1 PTGS2 COPB2 AURKAIP1 HADHB GEMIN5 PRMT5 RAN SH3D19 PPP1CB CDK1 HINT1 ACSL3 PDCD5 RPS16 CAPZA2 RPL7 NPM1 HNRNPU SNX9 CHORDC1 ZFYVE16 PKM RNMT PRMT1 EIF4G1 DLST CKAP5 RPN1

Column: aay4624_Dataset_S2.xlsx-Supplementary_data_set_S2-Gene_Symbol
Caption: Dataset S2
Genes (1305): PHGDH IARS1 PRKAG1 BST2 NOD1 ALDH18A1 PFDN5 RPL7 OPA1 NOLC1 PCCA PLAA MAPKAPK2 GCN1 CLU STT3A TRMT10C MRPS27 PPP2R1A SMARCC1 RPS23 RPL4 NNT RPS11 SYAP1 TNIP1 USP48 SORCS1 ERLIN2 ZC3HC1 SNRNP200 NFIA ENO1 SYNJ2BP SPTAN1 PSME3 TENM3 GAK XPO7 DCC ARFGAP1 ROCK2 RAB1A NUP62 CNP RPL7L1 EBNA1BP2 HNRNPA0 SSR1 BUB1B ACBD3 H1-5 ACACA NCAPH KIF20A LPCAT1 AP2B1 RPS28 NUP153 MTA1 SMC2 RPS2 SFXN1 RPL9 HNRNPAB CDK6 UBE2A PYCR2 FHL2 RYR2 HNRNPL TBC1D15 LMAN2 HEATR1 DCTN1 SERPINH1 RPS13 PRDX5 NUP98 ATP5PO ATP1A1 CSRP1 DDX20 CAT UBAP2L GSPT1 RPL17 CTBP2 ITGB1 RPL35 HNRNPM CDK5RAP2 PRRC2C NUP88 RPL7A KIF5B RPL10L XRN2 XPOT CNN2 EVPL NKRF CYC1 PCCB NUP214 RAB8A XRCC6 DNAJC11 ZC3HAV1 TPM3 MISP CENPF ACTB RPAP3 PDHX FUBP3 CDK4 TRAP1 ARMCX3 RAB6A TARS1 MARK2 AUP1 ACACB YTHDF1 MAT2A RABEP1 CDC42 PDCD6 RPS24 RPL6 NES EIF4B GOLGB1 CTPS1 GBE1 NAT10 DDX23 KHDRBS1 YIF1A S100A6 CDCA2 DHX9 GAPDH COPS4 SF3A1 CDK1 AAAS POLR2A GSTM3 SLC7A11 RPN1 OGT RBM14 OSBP CLPB ACAT1 USP10 CNOT12 TPR PEPD PPP6R3 RANGAP1 DPM1 RBM3 RCC1 THRAP3 RPA1 DNAJC13 CCT2 PDIA4 OTUB1 SRPRB CALM1 PSMA6 PHB1 TM9SF3 IDE AK2 SNRPF ATAD1 PAWR KCTD3 FBL GBF1 SLC2A1 POLD2 ARF3 SEC63 STX5 EWSR1 TSG101 EIF4G1 HNRNPC PRDX4 PGK1 CLPTM1 MARCKS TSFM RPL37A CPS1 LUC7L3 PABPC4 ADRM1 TRIP4 TSPO PELO ATXN2L PPM1F PPM1G ATP2A2 PUF60 HSP90AA1 NUP205 HARS1 RPS9 ALYREF USP24 COPG1 CHORDC1 BAG2 POLRMT SUN1 ASB14 HTR2A ABCF2 EIF3J EIF4G2 RPL28 PEG10 SAP18 RPS25 MRPS11 TOMM70 SPCS2 NUP85 PLK1 MDH2 TXNDC5 CPNE1 ATP13A1 H1-2 PRKDC PSMD3 C1QBP COPB2 ETFB SHKBP1 SARS2 POLD1 PCM1 VDAC3 PSMA4 OXCT1 AHSA1 NQO1 CAD RPL10A DSP BSG RBM22 RAB2A PLIN3 PFKM HSPA9 DHFR SURF6 SUPT16H PFN1 TAX1BP1 NUP210 YTHDF2 STAM FH PRPS1L1 SEC24C FEN1 PDHB GALNT2 SEC31A EIF3C EIF2S1 VPS35 TPM1 RAP1A SRP14 ATG3 XPO1 USP15 RUVBL2 IDH3B EXOSC10 PSMC3 PCNA DNAJA2 KIF11 MTA2 MATR3 CLCC1 VDAC2 UBC CLPX TACC1 TP53BP1 ANLN ATXN2 RTN4 UQCRC2 KIF14 IPO7 ALG1 SPTLC2 GNAI1 ACTBL2 HSPE1 LIMA1 RANBP1 RARS1 TSR1 CKAP5 HADHA WAPL RAB10 LSG1 PIGK CALU RPL39 AGPS RAB5A HSPD1 AKAP1 HNRNPU CFL1 RAP2B BOP1 FTSJ3 ATP5F1B MCM5 CSNK1A1 DNAJA1 HSD17B12 PSMD6 AHCY GOSR2 PSMC2 MPRIP AKAP8 CD2AP ACTN4 PEBP1 PRPF31 NOMO2 YBX1 PCBP2 H2AZ2 RPL23 RAB11B PSMD13 EIF3I PXDN EDC4 DHX15 KARS1 CCT7 FERMT2 MTHFD1L MRPL37 LARS2 CAPZA1 H4C1 DSTN CKAP2 DDOST PFDN2 SYNM REXO4 CAVIN1 GTF2I TFG JUP RBM28 TUBB6 DDX19B GFPT1 MCM6 EPRS1 RPL22 CCDC47 HNRNPA1 FXR1 HDAC2 RPL31 SUGP2 UGGT1 TRIM25 AARS1 AQR MCM7 PALM2AKAP2 LMNB1 ABCB7 SUCLA2 NEXN PTPN12 STIP1 ECH1 TRAF2 PRKN KPNA1 EEF1D UQCRC1 SAMM50 TJP1 PGRMC1 DIABLO SMCHD1 CYP51A1 MRPL13 IMPDH2 ECPAS POLR2L PAICS PDLIM5 KRT2 TWF1 SNX3 EIF3A EXOSC5 SLC38A2 YWHAE DIAPH3 RPL24 USP5 NFS1 CRKL PSMB7 CORO1C GAPVD1 LPP NSA2 ACP1 PDCD6IP GANAB EXOSC4 TMOD3 ZNF18 SDF4 HDAC1 ETF1 TPT1 SKIC2 MED14 TRNT1 AIMP1 NUP188 VAPA HSPA1A EPPK1 MAP2K3 RECQL RPS4X PRPF40A SLC3A2 SENP1 UBE2M CCT8 ANKLE2 SURF4 KHSRP GNL3L KTN1 SMU1 UBAP2 PRPF19 ARMC10 UBE2NL CSN1S1 EIF3F PDCD5 PIK3R4 SLC35B2 ARMCX2 PIP5K1A FAM91A1 CALCOCO2 FLNB TPX2 TMPO TRIP6 SON IKBKG PABPC1 KRT7 AGTRAP ERGIC1 IQGAP1 CAPRIN1 CACYBP MKI67 EIF3D KRT10 RPS19 ALDH1B1 CEP55 CHD6 RPS3A THOC2 CSDE1 EGFR UFD1 ZC3H14 EMD EIF4E RDH11 BZW1 G3BP1 ANXA7 SLC27A4 TMEM165 TUBA1B EIF4A1 TMX1 DDX5 RAB7A HNRNPH2 H2BC18 GLRX3 LARP4 TUBB4B GEMIN4 PSMD4 PPA1 RAB21 CLNS1A DHCR7 RPS16 PRPF8 TRIM27 PHB2 SLC39A14 ARCN1 UBE2I RSL1D1 LAP3 ANXA1 MARCKSL1 ASNS NPM1 ANKRD17 SPTLC1 ADSS2 MAGEA1 NSDHL SCD PSMB5 RPL26 DNM1L RTCB ATP5F1C DNMBP PDLIM7 HECTD1 RAB3GAP2 DDX24 MAGED2 CLTB TSLIG3A RING1 SCAF11 LDHB PRKCSH SLC1A5 PRRC1 TUBB RPS18 SUGT1 ERAL1 FSCN1 KIFBP NFKB2 RIF1 RNF31 CBS CKAP4 CLTC H3C1 RAB18 USP14 FASTKD2 GART APEX1 PLEC ATL3 MFF PRMT5 UBA1 HUWE1 ZNF277 ASCC1 TOP1 KIF4B TUBA4A TPI1 SMC3 MAP2K2 IFIH1 RRBP1 TXLNA PSMC6 TRAFD1 FUS TARDBP MAPRE1 TTLL12 CDC27 ACSL3 MCM3 CHERP GNAI2 MAP7 TOMM20 KIF2A PLOD1 USP7 OPTN HNRNPD WDR62 LGALS3 TNPO1 HERC4 HLA-A CCT5 MTMR3 RAB34 GOT2 ELP1 NOP58 ASS1 RBBP7 HADHB ELOB LRPAP1 COTL1 SEC61B AIMP2 TFB1M RMDN3 HDGF TBK1 TOGARAM1 HK2 QTRT2 ZMYM4 MCCC1 CAP1 DNAJB1 SEC16A SCFD1 ARF5 PDHA1 PLS3 SLC25A5 FLNA CSN2 DYNC1H1 RBM15 EIF3K PSMD8 USP9X GLS SF3B2 MTX2 AFG3L2 RCC2 TMED9 SNTB2 SQSTM1 SAR1A GOLGA2 KRT9 ANXA2 ARPC4 UHRF1 ACTR3 BCLAF1 SLC38A1 ATP6V1A COBL TRMT112 GNAS PPFIA2 CCT4 AURKAIP1 NOP56 CERS2 MARK3 ASPM SSRP1 M6PR FKBP8 LUZP1 FUBP1 IGF2BP1 TECR CISD2 CEP170 TRIP13 RALY SRSF4 FRG2C CAND1 HMOX2 EEF1B2 EIF3B PRDX6 P4HA1 ESYT1 UBR5 DAP3 ZYX ZNRD2 ALDOC ARPC2 UPF1 SSR4 ATP6V0D1 KANK4 ESYT2 DIMT1 PLEKHA2 SETX PBK KRT18 BCKDHA TTK BUB3 IARS2 GPI PRPS2 PES1 FHL1 P4HB DDX18 RPL27A PRKACB POLR2B PGAM5 VIM RPL13A KRT14 TCP1 RTN3 PPP2R5D COL18A1 GPD2 GMPS U2AF1 DIDO1 RAB1B SEC24D YARS1 PPP2R2A SMPD4 CAMK2D RPS8 RAB29 RPSA REEP5 PPIB ST13 CAPN1 DGKD PDE4D ILF2 ETFA VAPB RPLP0 RPS15 CLINT1 HSP90B1 EMC1 U2SURP SNU13 GNL3 STRAP NOB1 CTNND1 VARS1 FAF2 EIF2A ACTA2 PRDX2 PMPCB IPO9 RPL19 DDX1 MTHFD1 PKN2 AHNAK TAGLN2 SUMO1 RAD50 TXN2 RAB5C TSLIG3B HSP90AB1 LBR PSMD2 NME2 NSUN2 PGD DDB1 CBR1 ITPRID2 RPS27 PRDX3 SLC25A3 PSMD14 CAV1 RPL15 PSMB1 HACD3 SRI PDE3A COPB1 UBXN1 CHEK1 NRDC IMMT LMNB2 MTCH2 RPS3 CCT6A SLC25A13 RPS15A OSBPL8 PSMC4 ATP6V1B2 SOAT1 ADAR NOP16 PC ACTN1 SPTBN1 RUVBL1 RPS20 LASP1 EEF1G EIF4A3 GNAO1 RPS6KA3 AP3D1 TXN RBM4 DDX3X KPNA2 PPIA AP1M1 SHMT2 PLOD2 DDX21 NDUFS3 ANXA11 MSN EEF2 ACTR2 HCFC1 MAGT1 POR COX4I1 PRMT1 ATP5F1A HAUS6 CUL4A SMARCA5 COPS6 KPNB1 PCID2 KRT1 RPL12 RRM1 USO1 RPL23A PLEKHA5 SNRPD3 TOMM40 SACK1D HNRNPR TACC3 MAP1S SLC25A4 NUCLEOLIN SMARCD2 HSPA4 NRAS APRT PSPC1 TLN1 STAT3 PAK2 SAFB2 CDC23 SYPL1 UPF2 HSPA5 TMEM33 GFM1 CHD4 BAG3 RPL18A YWHAB LAMB1 LLPH GABARAP FLOT1 HYOU1 ATAD3A ASPH PRDX1 WDR1 RPS5 SSR3 SHCBP1 CKB KPNA6 OCIAD1 KIF22 LGALS1 LMNA DHX36 UTP11 CNN3 DDX56 ELAVL1 SRSF3 CPSF6 NBEAL2 MAP4 RACGAP1 MSH2 STOML2 SND1 SPAG5 RPL21 PHF6 NOC3L TRIM28 MYH9 EIF5A ELOVL1 TRAPPC4 SPART ABCF1 MSH6 TRA2B INF2 PPP1R12A RPL34 CARM1 NUP93 RPL18 MCMBP TBL2 MRPL15 KRT8 RPL29 VCP DHX32 CAPZB PDIA6 NCLN ARGLU1 TK1 FADS1 GNAI3 RCN1 POLR2E FXR2 IPO5 MCM4 SEC23A KIFC1 METAP1 HDLBP SBDS SEC61A1 PTBP1 MYO1B PSMC5 RAB9A SPTBN2 VDAC1 SRPRA FASTKD4 SLC16A3 TUBG1 SLC7A5 BCAP31 SMARCA4 MIA3 RACK1 DEK TMEM11 POLR1C THOC6 RANBP2 MCCC2 MAP1B PSMD1 CALR PTPN23 RPL8 NENF CYB5R1 HNRNPA2B1 RAE1 PFKP ILF3 SNRNP70 UBE2L3 SCCPDH NT5DC2 DDX46 LRRFIP1 SCAMP3 SACM1L DLAT TXLNG RPL37 RPS14 ACBD6 TPM4 PSMD11 GCLM TRIP11 TBC1D17 HSDL2 NSF LTV1 FAU LENG8 PLOD3 BOD1L1 CSRP2 IGF2BP3 GRIPAP1 SLC16A1 NUP155 LRPPRC CS CDV3 SRRM2 TNIK NEDD4L DDX54 HSPB1 RPS27L SRSF10 EIF2S2 NBR1 LONP1 EFTUD2 HNRNPK NKAP CHCHD3 NAMPT OXSR1 KRT6A AP3S1 SCRIB HGS DLD NCAPD3 ALDOA VCL LMO7 TPP2 RPL35A NCAPD2 SMC4 ERLIN1 RPL32 MAPRE2 RAB14 SF3B3 DLG5 LRRC59 DARS2 TPRN YWHAQ PDIA3 CTTN AASDHPPT RPL5 RPL3 PTPN11 GDI2 CCDC86 GEMIN5 SCAMP1 RPN2 ADO CALD1 PRPF6 CAMSAP2 DHX30 LANCL1 RTRAF LAS1L DYNLL1 ARPC1B LMAN1 MTPN DYNLL2 RPL14 STOM SMN1 MYO1C PTGS2 NXF1 CYB5R3 CDH6 SLC25A11 RPL30 SYNCRIP MTCL1 CDC34 ACLY NONO RBMX ARF4 CIAPIN1 DDX17 FDPS RPL27 DBN1 XRCC5 SF3A3 KIF1B HBS1L POLR2C ESD TKT PARP1 MCM2 SERBP1 KIF2C EIF3E ATAD3B ABCD3 SLC12A6 RBM39 CDKN2A LUC7L GPHN TFRC KIF26B RELA MRPL39 PJA2 PSMA7 RFC2 LDHA CSNK2A3 EIF2S3 TUBB2A DDX39B SF3B1 TIMM50 PTPN1 MRPL12 DSG2 PDE6C AURKB RPL13 KRT17 AP3B1 MTPAP DIAPH1 NUDT21 CAST NASP ACTL6A THUMPD3 HNRNPF RABGAP1 UFC1 TMEM209 EZR GCDH TAMM41 KIF23 NT5C3A PSMD5 PA2G4 HSPA8 RRP1B CCDC6 RAN SHTN1 DBT HNRNPH1 TUFM HCCS CAPZA2 RHOG EIF3G SEC23IP EIF3L YWHAG GSTP1 NUP107 NEK9 RBM25 CCAR2 RPS6 COPA RAC1 RPL38 RICTOR RHEB MOCOS SDHA G6PD GPX8 PICALM NUDC RPS12 GATAD2B LRRC47 SLC25A1 FKBP4 LSM12 L2HGDH NEB ERP29 GOPC HNRNPUL1 ANXA5 FAT1 RPL36A WDCP MICU1 APC PSMC1 AP2M1 DLST HNRNPH3 HSD17B10 CLIC1 MYL6 NDUFA10 FAM120A PCBP1 RPLP2 MYL12B PKM RPS7 GTF3C3 WDR77 NUFIP2 CPSF1 OGDH POM121 PSMA1 CLTA ANXA6 KLC1 DARS1 BAIAP2 CANX RPL11 TTC1 SPCS3 TNS3 RBFOX2 FAR1 NUMA1 ABCE1 PIGT NMD3 CCT3 HSPH1 SMC1A CNOT1 WIPI2 G3BP2 PTPN2 LARS1 FASN ASCC3 SFPQ GSK3B RAB32 TRIM32 ACOT9 PSAT1 PLA2G4A WWP2 FLII HMMR SRM HNRNPUL2 YWHAZ LARP1
